Paper: PMC12513369 (part 1 of 5)
Source: Rummagene, which extracts columns of genes from supplementary tables. Genes are given as human symbols even where the study used another organism, and not in the table's order.

Column: gutjnl-74-6-s004.xlsx-intestine-Unnamed_1
Genes (57): CDK14, POU2AF1, SLAMF7, TRIB1, NUCB2, SPCS2, EAF2, PIM2, CPEB4, ITM2C, SDC1, KRTCAP2, PDE4B, ZBP1, SSR3, CD79A, EHMT1, TXNDC5, DUSP5, UBE2J1, SPCS1, RAB30, CD27, EIF2AK3, DERL3, TSC22D3, RGS1, RALGPS2, HSP90B1, YPEL5, PDK1, SSR4, TMEM258, SEC11C, TMEM107, HERPUD1, PKHD1L1, TASL, PRDX4, TP53INP1, COBLL1, LY96, XBP1, CD38, ANKRD37, TMEM208, ISCU, ELL2, CITED2, JCHAIN, MEF2C, ANKRD28, BHLHE41, IRF4, MZB1, MANEA, FKBP11

Column: gutjnl-74-6-s004.xlsx-intestine-Unnamed_2
Genes (341): STEAP1, ADM, CXCL1, IGFBP6, DNAJB4, HES1, FHL1, RAI14, C1S, TEAD1, TIMP2, PRKAR2B, TM4SF1, IGF1, SPRY1, FN1, LRRC32, SPRED1, LRP1, BGN, PTCH1, PHLDA1, OLFML1, CTSC, RHOB, STOM, MYO1B, MYH11, LUM, SPARCL1, CFD, ABCA6, TUBA1A, PALM2AKAP2, KCND3, SERPING1, ABHD5, PTGDS, FABP5, EDIL3, CCDC68, FRZB, TCEAL4, A2M, GASK1B, CADM1, FTH1, SOD2, PXDN, CRYBG3, TDO2, CPNE8, LMNA, ANXA1, CSRP1, ACTG2, MATN2, GGT5, PAPLN, LIMA1, CD302, LPP, RGS16, WARS1, PLAT, CKAP4, TGFBI, TFPI, PTPN14, C3, ALKAL2, DENND2B, SYNPO2, FABP4, WNT2B, DMD, GPX3, ENAH, HAPLN1, TNFSF10, FSTL1, ACTA2, BMPR2, TBX3, GAS7, GNG11, CCN1, SOX6, CEBPB, ACKR3, CD63, CLEC14A, ARID5B, IL1R1, F2R, APOE, CXCL14, MMP3, AKAP12, RRBP1, ANK2, KLF4, PLEKHH2, SLIT3, IDO1, CAVIN1, MYH10, FHL2, ADAMDEC1, KDM5B, TGFBR3, HSPA1B, IER2, TNS1, SDC2, CRIP2, VAMP5, NFASC, IGFBP7, COL5A1, DLC1, PLSCR4, SEMA5A, COL6A3, RBMS3, CCDC71L, MRC2, CAV1, YBX3, ITGA1, TIMP3, LTBP1, S100A4, TCF4, TPBG, TUBA1B, BMP2, CFH, FMOD, KITLG, PTPRG, TAGLN, RBP1, GJA1, ANGPTL1, CTSL, CALD1, HSPA1A, GSN, NPNT, DCN, MMP1, S100A13, ID3, MFGE8, MYL9, CD59, SOCS3, COL1A2, ARHGEF10, NR4A1, TNFAIP2, LAMA4, LAP3, TIMP1, PALLD, NRG1, SERPINE2, NFIB, FBLN1, COL3A1, TPPP3, COL6A2, BASP1, NID2, PROCR, SDC3, FBN1, CAV2, VCAM1, PDLIM1, RBP5, TSC22D1, THBS1, DPYSL3, STMN2, LGALS1, MEIS1, CNN3, PLAU, COL1A1, ADAM28, NCAM1, FGFR4, TCF21, PCOLCE, CXCL12, CXCL10, COL18A1, MARCKS, HSPB1, TUBB, PDK4, RARRES2, ID4, TCEAL9, ETV1, EGR1, EPAS1, MFAP4, SERPINF1, AOC3, NR2F2, TRPA1, COL4A1, BMP4, TMEM176B, COLEC11, LAMB1, ECM1, DACH1, IFITM3, PCDH7, BNIP3L, LIMCH1, EGR3, DDR2, PSD3, PMP22, CFB, MAP1B, ACSL4, PEG10, ZNF618, ARHGAP24, CSF1, KCTD12, RARRES1, C7, NUPR1, DMKN, PPP1R15A, NID1, KLF10, NFIA, GREM1, IGFBP4, FILIP1L, NEXN, WWTR1, RND3, CLMP, F3, S100A6, EMP2, LOXL2, C1R, FBLN5, TNXB, ZFP36L1, SPARC, PDGFRB, COL12A1, TRIL, STEAP4, CYBRD1, ITIH5, CXCL2, TPM2, SERPINE1, SLC2A3, DKK3, EFEMP1, EMILIN1, CDH11, EMP1, STEAP2, TPM1, MAGEH1, SPTBN1, G0S2, TNFSF15, LMCD1, ADH1B, ENC1, DAB2, TGM2, GBP1, COL6A1, MYLK, DNAJB1, TNS2, FAT1, IL6ST, ABI3BP, LITAF, LAMC1, FAM114A1, CRISPLD2, COL4A2, PEAK1, TMEM176A, CP, SLC25A37, CTSK, OLFML3, ZNF608, GEM, DST, BDKRB2, TPM4, GADD45B, CCDC102B, PLPP3, PKDCC, CCL19, ABCA1, FRMD4A, SPON2, IGFBP3, NRP1, TCIM, AHNAK, QSOX1, ADAMTS2, RDH10, CCL2, GUCY1A1, CCN2, RAB31, SRGAP1, FGF7, SERPINH1, FSTL3, VCAN, RGS5, FGFR2, PLOD2, TSHZ2, VSTM4, MAPK10

Column: gutjnl-74-6-s004.xlsx-intestine-Unnamed_3
Genes (115): FRMD4B, NKG7, SLC16A7, IKZF2, RGS1, KLRK1, COTL1, ISG15, CD3D, S100A4, HBA1, KLRD1, XCL1, SAMSN1, LTB, CTLA4, CD3G, RORA, SLC2A3, CD69, TP53INP1, HBB, ITGA1, CD8B, IFNG, LCP1, JAML, IL26, FNBP1, PRF1, IL17A, CD8A, LDLRAD4, CRIP1, DTHD1, LCP2, TNFAIP3, ARID5B, KLRC1, IL2RB, DUSP4, CREM, CCL4, CST7, GZMB, MYBL1, IL22, IL7R, RUNX3, DRC9, YPEL5, NCOR2, BATF, ICOS, CRTAM, FYB1, CHN1, CTSW, GPR171, ITM2A, XCL2, TSC22D3, GBP5, GIMAP4, CD52, IL2RA, ARL4C, CD3E, GNLY, CORO1A, SH2D1A, BIRC3, GZMA, LAPTM5, ZNF331, TBC1D4, PTPRC, HOPX, KLRB1, MAF, TSPYL2, SPRY1, PASK, GATA3, TTN, GIMAP7, ZDBF2, DUSP2, GZMH, CD2, CD84, CCL5, GZMK, PIK3R1, TNFRSF9, SRGN, TMSB4X, SLA, REL, TNFRSF1B, CD40LG, ID2, CXCR4, ANXA1, TIGIT, CEMIP2, RTKN2, GPR65, SAMD3, CXCR6, CCR6, IL32, DDIT4, NR4A2, NABP1

Column: gutjnl-74-6-s004.xlsx-intestine-Unnamed_4
Genes (293): DMBT1, PRAP1, AKR1B10, PLAC8, HPGD, PKP2, ELF3, ANPEP, PBLD, CDC50B, ICA1, S100A10, ACSL5, S100A14, CCL15, BNIP5, SOX4, NOS2, LGALS3, KRT8, TCEA3, MALRD1, IFI27, ENPEP, ERRFI1, MT1G, SULT1B1, MOGAT3, MGST1, SLC6A20, SDCBP2, PNP, ODC1, DDC, KLF5, ATF3, SLC20A1, FABP2, PIGR, PCK1, AREG, ESRP1, PHGR1, ELAPOR1, LGALS4, DNMBP, LRATD1, COXFA4L3, SLC44A4, NFIB, MET, CALML4, NR4A1, GUCA2B, KRT18, WEE1, JUP, PTGR1, CYB5A, NR1H4, PKDCC, SFN, LIMA1, ARL14, MUC3A, ID1, HES1, TSC22D1, S100A6, VDR, TM4SF5, TSPAN1, MYH14, DHRS11, GPRC5A, GPX2, LMNA, PRDX2, TMPRSS4, PPP1R1B, HSPH1, LAMB3, TM4SF20, MT1X, EPHB2, ANXA2, DSP, MARCKSL1, TUBA1C, GOLM1, OLFM4, EMP2, B3GALT5, CLDN3, KRT19, CXADR, MTUS1, CYSTM1, HMGCS1, CFTR, HKDC1, GUCA2A, SPINK1, GADD45A, XDH, PLS1, IRF6, CCND1, TSPAN8, ALDOB, LCN2, HNRNPAB, CD24, FGFBP1, NRARP, LDLR, DPEP1, GCNT3, CGN, B3GNT5, GALNT7, MSMO1, PDGFA, FABP1, HNF4G, DGAT1, CES2, CA7, FLNB, TMEM45B, EPCAM, CEACAM6, HSPA1B, ANKH, TXN, SGMS2, ARL6IP1, DUOX2, GCNT1, CPS1, SMIM22, ATP8B1, BEST4, PPP1R14D, HMGCS2, NCOA7, KRT20, PHLDA2, CBR1, CLDN4, PCNA, ADRA2A, HSPE1, ETS2, LGALS2, FKBP4, MT1M, ATP10B, HBEGF, AGR2, FAM3D, CYP3A5, CLDN7, ATP1A1, OTC, RNF43, CAT, AP1M2, GALNT3, ARL4A, IGFBP2, FERMT1, ATP1B1, ST14, CDX1, C19orf33, ADIRF, SPINT1, EFNB2, LIPH, MDK, CD55, RBM47, CTNND1, ASS1, MCM7, TMPRSS2, SPTBN1, CEACAM5, GALNT4, MYO6, GIPC2, SLC25A37, HNF4A, ALDH1A1, DSC2, HSP90AA1, MT1F, FXYD3, GMNN, PMAIP1, MUC13, BACE2, GUCY2C, HSPD1, EDN1, RARRES1, TMC5, SERPINB5, MECOM, CAMK2N1, MUC17, CMBL, CDCA7, SMIM24, PDZK1IP1, ARHGEF38, SERPINB1, POF1B, EHF, DDAH1, PLA2G2A, OAT, AKR1C3, EFNA1, LAMA3, TMEM54, SLC12A2, TINAGL1, ADH1C, LMO7, CDH17, AOC1, A1CF, SI, RGMB, SMIM31, CDH1, CD9, BCL2L15, HSPA5, ITGA6, MUC1, CHP2, PERP, TRIM15, MAL2, MGST3, SPIB, DNAJB1, PRSS3, EPHA2, BCL11A, MGST2, AGR3, KCNE3, PRR15L, USP53, ZFAND2A, RHPN2, KHK, RAMP1, MISP, FAT1, MALL, GPA33, FBP1, NET1, MAP7, RAB25, ITGA2, ARHGEF5, SLC5A1, HSD11B2, VIL1, CEACAM1, SPINT2, ZG16B, FCGRT, MYO1A, GSTA1, MT1E, SELENBP1, DSG2, UGT2A3, S100A16, MAOA, RAB11FIP1, HMGA1, HSD17B2, ANXA4, PTPRF, BAG1

Column: gutjnl-74-6-s004.xlsx-intestine-Unnamed_5
Genes (344): KRT19, ACE, MT1E, NQO1, ANXA4, SLC26A3, HMGCS1, ENPEP, ARL14, MPP1, PTGR1, ABHD3, MALRD1, CREB3L3, HBEGF, ARHGEF5, GUCA2A, BCL2L15, MUC20, HBB, DPP4, IL32, SFN, PBLD, MAOA, RBM47, LMO7, USP53, SLC51B, KRT18, AOC1, MEP1A, PHGR1, PRDX2, RRBP1, POF1B, MS4A8, LAMA3, PRAP1, CMBL, C3orf85, CD9, DUOX2, ARL5B, CYP3A5, PLAC8, AHNAK, MUC3A, SULT1A1, GPRC5A, S100A16, TSPAN13, SLC2A1, LIPH, TM4SF20, C1orf116, S100A14, GADD45A, RAB11FIP1, CEACAM6, NR1H4, CDHR5, UGT2A3, PTPRF, DAB1, ARL4A, DGAT1, ALDOB, AKR1B10, ANXA2, UACA, EFNB2, ELF3, CLDN4, MISP, CXADR, INAVA, GALNT7, SPINK1, SPINT1, LAMB3, CRIP1, C1orf115, CCL20, KRT8, TINAGL1, MYO15B, SULT1B1, EPCAM, CDH17, FBP1, CDC50B, ABCG2, GUCA2B, TSPAN1, SELENOP, LDLR, IFRD1, TMPRSS2, SPTBN1, HNF4G, SMIM24, SLC30A10, XPNPEP2, PCK1, SLC44A4, LRATD1, SLC3A1, SMIM31, CTNND1, HKDC1, SLC4A4, MGST3, MT1A, XDH, MT2A, SERPINB5, GSTA1, HPGD, VIL1, MT1M, FCGRT, CD55, MME, SOX6, MT1G, MALL, MAP7, SLC6A14, TP53I3, SERPINA1, B3GNT5, SMIM5, ITGA2, LCN2, PRSS3, C11orf86, ITGA6, ERRFI1, PERP, SLC28A2, SLC35G1, FABP1, AKR1C3, ADIRF, NABP1, BNIP5, ATP8B1, DDC, TMPRSS4, AQP3, CLDN7, CYBRD1, GPA33, YOD1, HLA-DRB5, TMCC3, MMP1, MT1F, IFI27, GCNT3, DPEP1, SEMA6A, TRIM15, HSPE1, KHK, MYO6, IRF6, CPS1, CYP3A4, ASS1, SCIN, NEDD4L, TMEM45B, EDN1, DSC2, CD74, CUBN, TM4SF5, MYH14, CAT, LAMC2, ACE2, CCDC68, DST, PKP2, TMEM54, GCNT1, SLC6A20, CYSTM1, EFNA1, GDA, ATP10B, FLVCR1, FAM3D, CIDEB, ETS2, CHP2, NOSTRIN, CCL15, PHLDA2, MDK, GUCY2C, NET1, ALDH1A1, CDKN1A, TMEM176A, A1CF, DSP, PLCXD1, EPHA2, TPM1, PDK4, SLC17A4, CFB, APOC2, UGT1A1, TMC5, CHMP1B, CYB5A, MT1X, SPINT2, RAB30, MSMO1, KRT20, CBR1, CES2, RETREG1, TMEM139, ATF3, SLC15A1, PIGR, LGALS2, RAB25, TFDP2, PEPD, OTC, CEACAM1, FLNB, PLCG2, VNN1, PDGFA, ACSL5, TXN, GK, ADH1C, TBX3, OAT, LGALS4, NOS2, TRIM31, GATM, VEGFA, DNMBP, MUC17, MET, SDCBP2, MGST1, ACY1, CIDEC, HHLA2, SLC25A37, CLDN3, HSPD1, PKIB, MXD1, SH2D3A, COL17A1, HSD17B2, MAL2, MUC13, KLF5, CALML4, PLIN2, TSPAN8, FAT1, CD68, PNP, ID1, SLC5A1, SMIM22, CCL28, SERPINB1, PLAAT2, WEE1, MOGAT3, VDR, CGN, BTNL8, CTSD, C19orf33, RASSF6, S100A6, PMP22, ISG15, ANPEP, AGR3, RNF43, ST14, MT1H, ALPI, CA2, LIMA1, HNF4A, RBP2, SLC20A1, RHPN2, BIRC3, COXFA4L3, TENT5A, AP1M2, MYO1A, MTUS1, GLRX, LGALS3, TUBA1C, PLS1, RNF186, CASP5, TGM2, PDZK1IP1, ATP1A1, EMP1, CAMK2N1, CD24, CDHR2, ATP1B1, CDH1, JUP, KCNK1, SLC2A5, SI, PPP1R14D, S100A10, DHRS11, IL18, DSG2, GIPC2, LEAP2, FABP2, SLC6A8, NCOA7, GPAT3, SELENBP1

Column: gutjnl-74-6-s004.xlsx-intestine-Unnamed_6
Genes (362): NAIP, HLA-DOA, C1QB, BASP1, AHR, COTL1, RNASE1, MPP1, GIMAP4, CTSZ, PLEKHO1, RGS2, CD59, CD83, CTSC, GM2A, ICAM1, HSPA6, SUCNR1, CTSD, ZFYVE16, APOC1, KYNU, DUSP2, CD74, NABP1, FTL, RGS12, EMILIN2, TUBA1B, FOLR2, HMOX1, DAB2, CTSS, ATP6V0D2, SRGN, PFKFB3, IL1B, CD209, DMXL2, PLAU, RB1, RBM47, PDE4B, CD40, NR1H3, CPEB4, SERPINB9, P2RY13, ACSL4, TMSB4X, GBP5, OTUD1, INSIG1, CLEC4A, MAFB, PSAP, FPR3, HBEGF, RASSF4, GAS7, MARCKS, ATF3, OSM, FNBP1, IL2RA, IL23A, TNFRSF9, SECTM1, LY86, CAPG, FCGRT, TNF, CCL3, EGR2, ADGRE2, NPL, SLC8B1, CCL4, CD14, CALHM6, FADS1, MS4A7, CCL24, IL1RN, ISG15, CPM, ACSL1, SIRPA, FCGR3A, CLEC7A, CD300A, IL4I1, G0S2, SDC3, POLR1F, PHACTR1, CCND1, AOAH, SLC16A3, CGAS, CD84, SLC20A1, JAML, FRMD4A, PMP22, CD274, CFP, FGD2, LYZ, LGALS2, DSE, SNX10, CXCL2, HLA-DQA2, SLC8A1, CXCL9, CSF2RA, HLA-DQB1, SELENOP, LRRK2, NFKBID, LILRB1, LAP3, SCIMP, CMIP, CXCL8, SOD2, DNAJB6, LY96, MAF, NR4A2, MS4A4A, FTH1, C1QC, TLR4, PPP1R15A, ATP6V1B2, LGALS1, HLA-DMA, GLUL, VAMP5, MERTK, HCK, STOM, ABL2, ITGAX, SAT1, PRDM1, LILRB4, BNIP3L, LCP2, LILRB3, ANXA1, IRF8, RGS1, SLC40A1, IL10, SCD, SASH1, IER5, CHMP1B, MRC1, TNFAIP2, SAMSN1, CD4, STAB1, CD163, THAP2, PDGFB, GAS2L3, ZFP36L1, CTSH, DOCK4, CD163L1, HSPH1, CTSL, KCNK6, ARL6IP1, GPNMB, NPC2, CRIP1, PTPRC, GATM, DUSP6, CLEC10A, HSPA1A, CXCR4, LCP1, MXD1, LGMN, LPAR6, FGL2, PTGS2, SLAMF8, KMO, MMP19, FUCA1, HSPB1, WARS1, PPIF, ZNF141, GADD45B, CD93, PLIN2, TMEM176B, GFRA2, HLA-DRA, ETV3, HSPA5, LIPA, VASH1, KCTD12, PLAUR, REL, APOE, HES1, LILRB2, ENG, CD36, SOCS3, ITGB2, CD302, CCDC88A, SLC43A2, BIRC3, NCF2, CSTA, SGK1, SWAP70, EBI3, HLA-DMB, ABCA1, EIF4A3, ACP5, CST3, SLCO2B1, CD86, KCNMA1, ARL4C, CD300LF, DAPP1, COXFA4L3, TIMP2, SLC1A3, NRP1, GBP4, PELI1, SERINC5, ELL2, ATF5, CDKN1A, VSIG4, RUNX3, IER3, SLA, CCR1, TGFBI, TMEM176A, NAMPT, SEMA4A, CD63, IFI30, RAB31, MMP12, NRP2, CXCL3, GRN, SPRED1, HAVCR2, ADAM28, LAPTM5, HLA-DPB1, ATP2B1, TAMALIN, PTPRE, CXCL10, MPEG1, CAT, MSR1, DYNC1H1, CD68, CSF1R, TXN, KLF10, GK, SLC7A8, HLA-DPA1, PLEK, C1orf162, IGSF6, RNASE6, HLA-DRB1, TFEC, GPR34, APOC2, HSP90B1, KCNJ2, PDK4, FYB1, IGF1, FCHSD2, BCL2A1, HLA-DRB5, SERPING1, GLA, SLAMF7, C5AR1, OLR1, LST1, ZNF331, PILRA, CLEC12A, FCGR2A, HLA-DQA1, TFRC, ENPP2, MGST2, PSTPIP2, RGL1, GPR183, LAIR1, CEBPB, SLC16A10, CYBB, NR4A3, CTSB, MNDA, CHML, NFAM1, C1QA, FCER1G, NINJ1, C3AR1, GBP1, CPVL, TLR1, ID2, CYB561A3, ADAP2, HSP90AA1, LITAF, CD80, SHTN1, TYMP, ASAH1, TYROBP, YBX3, DAPK1, TNFRSF1B, ARL5B, IL18, PLA2G7, DNASE1L3, VEGFA, AIF1, FRMD4B, LACC1, C1orf54, NFKBIA, TNFAIP3, MS4A6A

Column: gutjnl-74-6-s004.xlsx-intestine-Unnamed_7
Genes (328): EPHA2, KLK1, PRSS3, CDC50B, LMNA, RBM47, SYTL2, BAG1, MUC4, CLDN7, CD63, CALML4, LIPH, LCN2, VIL1, ST14, DDAH1, FER1L6, PRR15L, ETS2, NCOA7, PHLDA2, B3GNT7, GPAT3, INAVA, SLC16A7, LGALS4, CKAP4, CLDN3, C19orf33, ITGA2, KCNMA1, MCF2L, LMO7, HSP90B1, MAL2, PRUNE2, ARRDC4, BAG3, ESRP1, SMIM31, PLAUR, SI, GALNT3, KRT18, FAM110C, HPCAL1, SYTL5, PLAC8, KRT20, SERPINA1, MYO15B, TRIB1, DSP, CAMK2N1, CYP3A5, RNASE1, CD9, IRF6, MDK, NXPE2, FOXA3, FAM3D, ARFGEF3, LAMB3, HES6, CMIP, SERPINB5, PHGR1, CAPN9, FOXA2, NR4A1, NQO1, TRIM15, SLC12A2, MUC1, ANXA3, LGALS3, ARL14, MUC13, C3orf52, TCEAL9, CHST5, TRIM31, CGN, ITLN1, ERRFI1, KCNK1, RNF43, KRT8, CAPN8, PPP1R1B, UAP1, COXFA4L3, AOC1, PLA2G10, DUOX2, ABHD3, MAP7, S100A10, TUBA1C, SLC2A1, PLS1, NRARP, EHF, PERP, ST6GALNAC1, ID1, POF1B, FAT1, MUC2, CYP4F3, IER2, GALNT5, FXYD3, SLC5A3, TSPAN8, AGR2, SPTBN1, B3GNT6, DNAJC12, SH2D3A, KLF5, NET1, FAM177B, EPCAM, AGR3, FSIP2, SPDEF, HSD11B2, ODC1, SSR3, NUCB2, S100A14, TMPRSS4, CCL15, ATOH1, TM4SF5, ANXA2, MBOAT2, GCLM, ERN2, LDLR, KLF4, GALNT12, JUP, DSC2, C9orf152, ZFAND2A, CRACR2A, RHOB, MYH14, FCGBP, FHL2, ZG16B, GALNT8, ATP1B1, HERPUD1, RETNLB, OASL, TPM1, DST, IFI27, REG4, SLC7A11, GALNT4, B3GNT5, DGAT1, SMIM22, FMOD, TCEA3, SEL1L3, DNAJA4, FFAR4, HEPACAM2, EMP2, FRY, TBX3, HK2, TPM4, CEACAM5, FRZB, AQP3, ANKRD36C, PLCXD1, HNF4A, TP53I3, KDM5B, RASEF, FABP2, IER3, NEDD4L, MEP1A, WEE1, PKP2, ARHGEF38, RRBP1, MGST2, TXNDC5, CDC42EP5, RAB25, PDK4, S100P, ASRGL1, NPDC1, FAM114A1, UGT2B15, MLPH, TFF3, MARCKSL1, SYP, TSPAN1, SGMS2, TNFRSF11B, PIGR, CREB3L1, RARRES1, CD55, CDHR2, MYO6, ICA1, GALNT7, UGT2B7, TMPRSS2, B3GALT5, LAMC2, SERPINB1, REP15, ANXA4, ANO7, CEACAM6, MUC17, SCNN1A, TMEM54, TENT5A, RHPN2, S100A6, EFNA1, ATF3, USP53, IFRD1, RAP1GAP, SPINT2, ITM2C, TSC22D1, CXADR, SLC44A4, RAB27B, TMC5, GPA33, ELAPOR1, CLCA1, PDZK1IP1, ELF3, GDA, CTNND1, ITPKC, TSPAN13, TFF1, ALDH1A1, SDCBP2, MET, GCNT3, CDX1, ATP8B1, NXPE1, HMGCS1, MUC3A, FRMD4B, MXD1, ASS1, MISP, EFNB2, CDH17, CMBL, SPINK4, KCNK6, SYT13, SPINK1, HSPA5, BCAS1, PLA2G2A, AP1M2, CCL28, A1CF, CD24, ADM, BACE2, CDHR5, DSG2, RASSF6, HBEGF, TPSG1, ZG16, ANG, TMEM45B, SPINT1, ZNF165, CLDN4, RAB11FIP1, VNN1, C1orf116, MB, DNMBP, NTN4, TCIM, DHRS9, KRT19, S100A16, PTPRF, RNASE4, CDH1, XBP1, NOSTRIN, F3, LAMA3, CDKN1A, AREG, SFN, QSOX1, CEACAM1, GPX2, ITGA6, ANKRD22, ATP10B, GADD45A, GSN, TTC39A

Column: gutjnl-74-6-s004.xlsx-intestine-Unnamed_8
Genes (273): CD86, HBEGF, OTUD1, MS4A7, LILRB4, KYNU, THAP2, CYBB, YBX3, CD74, CHML, EGR3, IL1RN, C5AR1, CEBPB, DMXL2, AIF1, ANKRD22, PTGS2, TNFAIP2, PELI1, NAMPT, GPAT3, NCF2, TBC1D4, HLA-DOB, CD209, NR1H3, LILRB3, WDFY4, EMILIN2, HMOX1, CXCL3, HAVCR2, ACP5, RUNX3, SOCS3, FCER1G, S100A4, C1QB, NFKBID, SIRPA, PRDM1, INSIG1, ATP6V1B2, LRRK2, KLF10, LAPTM5, PSTPIP2, LAMP3, NR4A2, CTSS, CXCR4, REL, UBE2J1, ICAM1, OLR1, SLAMF8, IRF8, LY96, DNAJB6, FTH1, LPAR6, LITAF, TLR4, FPR3, HCK, SERPINB1, CD4, SLAMF7, EREG, ELL2, P2RY13, ATF5, HLA-DPB1, BIRC3, GPR65, ZFYVE16, CD36, CLEC4A, GADD45B, PTPRE, LIPA, ANXA1, CXCL10, ETV3, NFKBIA, SLC7A11, AOAH, LGALS1, SLC20A1, HLA-DRB1, PLEK, TMSB4X, ISG15, LILRB2, AHR, OSM, ASAH1, C1QA, ITGB2, NINJ1, LAIR1, CDKN1A, CD80, HLA-DRA, CD274, VAMP5, WARS1, IL23A, SCIMP, GLUL, PFKFB3, APOBEC3A, TNFAIP3, RGS1, PLEKHO1, CXCL9, C3AR1, MS4A6A, LYZ, IL4I1, TFEC, CD14, PLAC8, IFI30, CD68, TFRC, FGL2, MXD1, FGD2, ALOX5AP, PPIF, CTSB, GM2A, PLAUR, MNDA, ZNF331, CPVL, SAMSN1, CD84, ADGRE2, TXN, CCL19, CCR1, CD93, CD83, HLA-DPA1, CFP, FNBP1, FCGR3A, PPP1R15A, GBP4, S100A9, PHACTR1, TUBA1A, LAP3, SAT1, LST1, DSE, LTB, KCNK6, PSAP, TYMP, FSCN1, LILRB1, CHMP1B, CSF1R, ACSL1, SHTN1, SERPINB9, LCP1, FTL, IDO1, C1orf162, VASH1, IL7R, CD40, TYROBP, SLC11A1, SLC5A3, IRF4, RBM47, CLEC10A, NABP1, PLA2G7, GPR183, ITGAX, CXCL8, CXCL2, NAIP, G0S2, SLC8A1, HLA-DMA, CST7, BCL11A, SOD2, MMP19, LCP2, RB1, TNFRSF1B, FCGR2A, CORO1A, CST3, DUSP2, NOTCH2, LGALS2, PDE4B, MARCHF1, RASSF4, NR4A3, RGS2, C1QC, NRARP, DAPP1, HLA-DOA, ARL4C, GRN, GPR157, C1orf54, DUSP4, AREG, TNF, DNASE1L3, IER5, SRGN, ATP2B1, IGSF6, NPC2, PTPRC, MRC1, DUSP6, COTL1, MARCKS, GBP1, VEGFA, CCDC88A, CLEC12A, HLA-DQA1, FUCA1, IL1B, CSF2RA, ABL2, BCL2A1, HLA-DQB1, ID2, CSTA, HLA-DMB, COXFA4L3, CCL4, SGK1, MMP12, FYB1, CCL3, DAPK1, CTSH, MPEG1, PILRA, EGR2, POU2F2, TIMP1, IER3, KCNJ2, CTSZ, CREM, CLEC7A, TAMALIN, ABCA1, ARL5B, ADAP2, CD300A, JAML, SNX10

Column: gutjnl-74-6-s004.xlsx-intestine-Unnamed_9
Genes (374): LDLR, S1PR1, CSRP2, MYCT1, TAMALIN, HES1, MSX1, AHR, KRTCAP2, FLNB, NEU1, JAG1, PODXL, LYVE1, SLC14A1, PLXNA2, CD59, RB1, SYNM, SNCG, ADGRF5, DNAJB1, SPRY1, MYC, ENAH, NOSTRIN, NFIA, LRG1, SMAD1, TBC1D4, IFIT3, RASGRP3, DAB2, CD9, LMO2, NID2, MTUS1, PHLDB2, ENPP2, TNFSF10, TMSB4X, RHOB, MGST2, CD320, TLR4, STEAP4, MYH10, ZFP36L1, TIMP1, FSCN1, RBP1, ARL6IP1, SGK1, LAMP3, CD36, CPNE8, PLSCR4, IFIT2, RBPMS, FBN1, MECOM, HSPB1, C1orf54, LMNA, PKP4, AHNAK, FSTL1, WARS1, RBP5, RGS5, RCAN1, AKAP12, TMTC1, PTMS, EPAS1, GPRC5B, MATN2, MADCAM1, OLFML2A, FAM43A, FRMD4B, DOCK9, YPEL2, CALD1, PARD6G, NHERF2, IER5, F8, TNS2, TPBG, TSC22D1, KDM5B, TGFBR3, CDKN1A, GNG11, CAVIN2, MPZL2, CRYBG3, CD200, HYAL2, PPFIBP1, PLCG2, SPARC, NRP2, ADIRF, CPE, ADCY4, BMPR2, INSIG1, PNP, SORBS2, MEF2C, PXDN, PEAK1, INSR, MAP1B, H2AZ1, DEPP1, IFI27, PLIN5, PDLIM1, PTPRG, SMC4, ANGPT2, THSD7A, CTNND1, SHE, SERPINH1, HSPH1, TINAGL1, ADGRG6, ESAM, A2M, RAPGEF4, DLC1, LAMA4, TNXB, SOX4, TIMP3, CYB5A, LPP, HPCAL1, KLF4, DOCK4, C1orf115, BNIP3L, LY96, CLEC14A, MGST3, SERPING1, NCOA7, SNCA, TUBA1B, EGR1, CCND1, CEACAM1, ICAM1, ANXA2, KCTD12, ATP1A1, TGM2, IL6ST, HSPA1B, STAB1, MCAM, PDGFD, HEY1, PLPP1, VAMP5, RFX3, DYNC1H1, LAMC1, LDB2, ID1, CD63, CEMIP2, RAPGEF5, HSPA1A, WWTR1, CNN3, GIMAP6, MARCKS, CMIP, TRIB1, PROX1, CCL21, RND1, IFITM3, MALL, IFI6, DPYSL3, PTPRB, NPC2, TCF4, GBP1, CXCL10, EFNA1, BMX, AQP1, COL4A1, INMT, RAB3C, EGR3, VWA1, CTSH, S100A16, ARHGAP31, SLC2A3, LMCD1, HEG1, HECW2, GIMAP4, MYO1B, VASH1, S100A13, LAP3, ASRGL1, JUP, CNKSR3, PLPP3, STOM, GJA1, NPDC1, ABL2, SOCS3, EPHA4, IL3RA, SWAP70, BACE2, C2CD4B, BMP2, CDH13, KLF10, PTPRE, RASSF9, CRIM1, IDO1, LRRC32, NRP1, CRIP2, SASH1, RBBP6, LPAR6, PALM2AKAP2, CAVIN1, ARL4A, KITLG, FCHSD2, RGCC, F2R, GIMAP7, SEMA3G, GADD45B, PECAM1, TIE1, IGFBP4, FRMD4A, COL4A2, PTPN14, COL18A1, ACE, SPTBN1, MYO6, EMP1, NTN4, ARID5B, BAG3, TCIM, MAF, FN1, ENG, LIMCH1, LAMB1, CAV2, TGFBR2, CLU, EFNB2, FAM167B, DUT, ITGA1, NR2F2, SERPINE1, RAI14, EDN1, ANKRD29, NUPR1, ID3, NFIB, PRXL2A, PKHD1L1, KLF2, PPP1R15A, LOXL2, NARF, SRGAP1, FBLN2, ITGA6, TUBA1A, STMN1, HSPG2, TM4SF1, IGFBP7, TUBB, UACA, IL1R1, FRY, DUSP6, RBMS3, RAB31, TIMP2, ITM2A, IER2, TRAK2, CFH, ELK3, CEP112, RNASE1, TMX4, IGFBP3, TFPI, LITAF, GSN, CAV1, TLL1, GBP4, SLCO2A1, TCEAL4, NOTCH4, SEMA6A, ARHGEF10, ARHGAP21, PDK4, SLC25A25, TSPAN7, ZFYVE16, PDGFB, IFI44L, DNAJB4, ANXA1, TEAD1, MRC1, NQO1, LEPR, S100A10, EFEMP1, DLL4, LTBP1, TCEAL9, MCF2L, RGS16, TNS1, FABP5, SNAI1, EVA1C, TSPAN13, CD74, CXCL12, PRSS23, MMRN1, PLCB1, IL33, SYNPO, FABP4, CD93, EMP2, ARHGEF15, CTNNAL1, TSHZ2, TSPAN18, CCL14, YBX3, TPM4, CCN2, SPARCL1

Column: gutjnl-74-6-s004.xlsx-intestine-Unnamed_10
Genes (320): CKAP4, CFTR, CKAP2L, PBLD, CENPU, MCM4, CCNA2, DNAJB1, BAG1, EPHB2, ARL6IP1, RRM2, KNL1, ATP1A1, ASPM, TMPRSS4, MGST1, CDH17, KPNA2, PRC1, HNRNPAB, NCAPG, CDK1, CALML4, ERRFI1, CD55, SERPINB5, CXADR, PTGR1, HMGA1, MAP7, ESRP1, OAT, ALDH1A1, RRM1, H3C2, MARCKSL1, TUBA1B, MAL2, NQO1, CENPK, S100A6, ZWINT, PLK1, DMBT1, CTNNAL1, SAPCD2, PTTG1, TAF9, TIMCC, DSP, LMNA, TK1, TUBB, UACA, NUF2, BACE2, PRR15L, GAS2L3, CCDC34, CPS1, AURKB, CCL15, UBE2C, SMC4, MGST2, NEK2, GPRC5A, CTNND1, FXYD3, MECOM, EHF, ADH1C, KIF20B, ODC1, CDH1, ASS1, AURKA, ARL14, SMIM31, SGO1, TMEM97, JUP, EPHA2, B3GALT5, GPA33, DSG2, MGST3, CYB5A, ATP1B1, BCL11A, ITGA2, SPINT2, MND1, RPIA, PKP2, EFNB2, CLDN4, KRT8, CDC20, CLDN3, LIPH, MAD2L1, HSP90AA1, IGFBP2, SMIM22, HSPA5, DIAPH3, TXN, DHFR, CDCA5, CENPF, REG4, PMAIP1, CAMK2N1, NR4A1, PLA2G2A, MYO6, KLF5, LDLR, FERMT1, GALNT7, H3C4, UBE2T, CAT, S100A14, TYMS, LCN2, CEACAM5, AKR1C3, SPINT1, DDAH1, HNF4A, PBK, MT1E, LGALS2, KIF15, FBXO5, ARFGEF3, CD9, TSPAN13, KRT19, FKBP4, SPC25, TMEM258, FAT1, PNP, MKI67, CEP55, TCEA3, CD24, HMGN2, FAM3D, CYSTM1, ANXA2, RETNLB, FCGRT, NUSAP1, TUBA1C, PCK1, TFF3, PRSS3, PHGR1, NFIB, CDCA2, RBM47, SELENBP1, CDCA7, HMGB2, CREB3L1, CDC50B, H1-4, FGFBP1, RAB11FIP1, MRPS24, RAB25, DDC, LIMA1, HMGCS1, ATP8B1, MYBL2, POF1B, FOXM1, DSC2, AGR2, CYP3A5, TPX2, HSPH1, H2AZ1, PDZK1IP1, BUB1, DUT, EPCAM, SPINK1, SYT13, PERP, UHRF1, CDKN3, GTSE1, LAMA3, OLFM4, HELLS, ST14, TOP2A, TMEM54, FAM111B, C19orf33, PTPRF, INAVA, WEE1, PRDX2, PKDCC, DHRS11, ELAPOR1, SMC2, SLC12A2, TTK, FBP1, CES2, MTUS1, HNF4G, H2BC9, VIL1, CCNB2, MAOA, GUCY2C, MCM7, DPEP1, ANXA4, ITLN1, H4C3, KIF23, ASF1B, TSPAN8, SOX4, AP1M2, SOX9, S100A16, PCLAF, RARRES1, GOLM1, HSPD1, RNF43, KIF14, HSPE1, HES1, MSMO1, CENPE, MUC17, CKS2, LRATD1, TROAP, COXFA4L3, CDX1, PPP1R1B, KRT18, SGO2, ECT2, SACK1D, PIGR, MDK, ATAD2, GCNT3, AGR3, NET1, MALL, GCNT1, VDR, NRARP, EDN1, CLDN7, STMN1, IRF6, CLSPN, RAMP1, ATP10B, MET, KCNE3, ITGA6, CCNB1, LGALS3, H1-5, LGALS4, OTC, SERPINB1, TMEM45B, HMMR, NCOA7, BUB1B, CBR1, ZFAND2A, RNASE1, GALNT4, CHP2, ARHGAP11A, S100A10, GMNN, MYH14, AQP1, ELF3, UGT2A3, PCNA, CENPW, KIF4A, SFN, MUC1, H1-3, CKS1B, HJURP, TMC5, EMP2, MISP, KIF11, H3C8, SLC44A4, ESCO2, H1-2, A1CF, GPX2, ANLN

Column: gutjnl-74-6-s004.xlsx-intestine-Unnamed_11
Genes (58): TXNDC5, EIF2AK3, ZBP1, PDE4B, MZB1, CPEB4, CD69, PIM2, RALGPS2, TP53INP1, KIT, CD38, SEL1L3, CXCR4, CITED2, ANKRD28, HSP90B1, NUCB2, TMEM107, TSC22D3, HPGDS, CD27, SSR4, CD79A, ANKRD37, SPCS2, RGS1, ITM2C, YPEL5, POU2F2, JCHAIN, POU2AF1, TPSB2, FKBP11, DUSP5, CPA3, RAB30, XBP1, SEC11C, HERPUD1, DERL3, MEF2C, SSR3, SPCS1, KLRB1, LY9, UBE2J1, MANEA, IRF4, KRTCAP2, EAF2, ELL2, EHMT1, PRDX4, SLAMF7, TRIB1, TASL, PDK1

Column: gutjnl-74-6-s004.xlsx-intestine-Unnamed_12
Genes (319): CYBB, IL3RA, REL, CD209, PLEKHO1, PPIF, COTL1, MS4A6A, LGALS2, C5AR1, THAP2, PSAP, CCL3, CGAS, SAMSN1, APOBEC3A, WARS1, LITAF, CTSZ, GPR157, C1QA, ITGAX, CLEC4A, YBX3, SIRPA, LCP1, LIPA, CTSL, MMP12, PHLDA1, EGR2, HAVCR2, ETV3, PHACTR1, C1orf162, BNIP3L, IER5, SLC11A1, DAPK1, CLEC7A, IL4I1, CCL4, NFKBID, TGFBI, ZNF331, DDIT4, SLC8A1, SLC7A11, OSM, CTSB, KLF10, G0S2, GBP5, SLC43A2, TNFAIP3, GADD45B, RASSF4, EMILIN2, S100A4, HLA-DMB, CD40, NOTCH2, FNBP1, HMOX1, CSTA, GM2A, NCF2, CD86, CFP, HCK, MARCKSL1, PTPRC, DYNC1H1, MXD1, IL10, SRGN, SERPINA1, HLA-DOA, CD300LF, NABP1, IL1B, PNP, HLA-DPB1, CPEB4, NR4A2, EIF2AK3, HLA-DQB1, TYMP, S100A10, INSIG1, LYZ, LILRB2, GPAT3, RGCC, F3, EIF4E, ID2, CD14, LPAR6, IRF8, CSF1R, LRG1, B3GNT5, SLAMF8, NFAM1, CD55, PILRA, CD163, PTPRE, PELI1, SLAMF7, PTGS2, ACSL4, NAMPT, RGL1, CLEC10A, MRC1, TFEC, HLA-DPA1, CTSH, HLA-DQA1, OLR1, CEBPB, CXCL3, IER3, ACSL1, MS4A7, FTL, SLA, GBP1, CTSD, CD68, DUSP2, ARHGAP31, POLR1F, CCL20, ASAH1, CTSS, FCGR2A, CXCL10, GRN, PDE4B, ZFYVE16, DAPP1, RUNX3, IL7R, CYB561A3, TFRC, TNIP3, DUSP6, STEAP4, SASH1, RBM47, LRRK2, CD93, HLA-DMA, S100A9, FYB1, ELL2, ITGB2, FFAR2, LY96, PLAC8, KLF4, IFIT3, SLC16A6, PFKFB3, NR4A3, TIMP1, PLA2G7, RAB31, BIRC3, VAMP5, VEGFA, SCIMP, SGK1, LST1, RGS2, ATP1A1, C3AR1, SERPINB9, LILRB4, BCL2A1, IGSF6, UBE2J1, CHML, PLIN2, ICAM1, SNAI1, TNFRSF1B, ATF5, FGL2, KCTD12, CXCL9, LILRB1, MAFB, HLA-DRA, MNDA, BCL11A, SLC16A3, ARL5B, LDLR, IL1RN, SLC25A37, CD4, CSF2RA, GPR183, SNX10, PLEK, ADGRE2, PECAM1, SGMS2, CD300A, PSTPIP2, LAPTM5, TLR4, EGR3, BASP1, PRDM1, SLC16A10, IL23A, ABCA1, SLC2A3, CD36, ANXA1, TNFAIP2, RNASE6, RBBP8, TMEM170B, ARL4C, FCER1G, TRIM25, TNFSF15, CD74, AIF1, SHTN1, CYB5D1, ATF3, LAMP3, ACP5, CD83, CXCL2, ETS2, EIF4A3, IFIT2, GLA, CMIP, SOD2, ATP2B1, GK, CCDC88A, IDO1, MMP19, JAML, NFKBIA, ADAP2, CREM, CXCL8, CLEC12A, LCP2, HBEGF, FCGR3A, TMSB4X, KMO, CPVL, NINJ1, AOAH, TNF, EREG, TXN, THBS1, AHR, TYROBP, CD274, DMXL2, OASL, FPR3, LY86, PPP1R15A, VASH1, GAS7, PLAUR, FGD2, CD80, CDKN1A, HLA-DRB1, HES1, POU2F2, IFI30, NAIP, MARCKS, PMAIP1, VCAN, NPC2, AREG, COXFA4L3, FTH1, ABL2, GLUL, DSE, DUSP4, CCR1, CST3, RB1, SOCS3, SAT1, DNAJB6, SERPINB1, MARCHF1, ISG15, CHMP1B, YPEL2, LAIR1, CAPG, KYNU, KCNJ2, MPEG1, MPP1, C1QB

Column: gutjnl-74-6-s004.xlsx-intestine-Unnamed_13
Genes (72): DMBT1, REP15, EPHB2, TFF3, GPX2, TMC5, ATP10B, RETNLB, ARFGEF3, AZGP1, HES6, HPGDS, MUC1, HBA1, PCSK1, ELF3, ELAPOR1, RNF43, PROM1, CTNND1, EHF, PPP1R1B, BNIP5, ST6GALNAC1, CLCA1, TRPM5, C9orf152, RAB11FIP1, SLC12A2, TCEA3, EPCAM, HNF4A, FXYD3, DSP, SMOC2, TM4SF5, SPINK1, IFI6, HPCAL1, CLDN4, SMIM22, CD24, PIGR, AGR2, LGALS4, ITLN1, ADH1C, SOX4, ITGA6, DSG2, SH2D6, HEPACAM2, IGFBP2, CLU, LYZ, HBB, KRT18, GUCA2A, C19orf33, PLA2G2A, GALNT3, PRSS2, PRUNE2, SERPINA1, SCNN1A, LCN2, HBA2, CRACR2A, ZG16, RAMP1, OLFM4, PLCG2

Column: gutjnl-74-6-s004.xlsx-intestine-Unnamed_14
Genes (117): FCHSD2, TUBB, HLA-DQB1, DUSP4, RAB11FIP1, CD52, H2AZ1, RASGRP3, BIRC3, HMGB2, COBLL1, CXCR4, CD83, KPNA2, CLSPN, HELLS, HLA-DMB, ATP2B1, CLECL1, ATAD2, TTN, TCF4, SPIB, H1-3, RNGTT, TOP2A, IRAG2, LTB, PTPRC, GZMB, TMSB4X, FNBP1, RGS13, IRF8, CD22, STMN1, CD38, HLA-DMA, MCM7, ZBTB10, CCR6, RUBCNL, PEG10, IRF4, MTERF4, KIF20B, STAG3, MKI67, C12orf75, PTTG1, LMO2, EAF2, CENPF, HLA-DRA, HMGN2, SCIMP, PCLAF, TSC22D3, SMC2, REL, DAPP1, HOPX, CCDC88A, MEF2C, HLA-DPA1, PLCG2, HBA2, SMC4, CD40, NUSAP1, MCM4, CD69, RGS2, CD74, HLA-DOB, FAM111B, HLA-DPB1, HBB, GEN1, LDLRAD4, RUNX3, H4C3, MYBL2, HLA-DOA, POU2AF1, HLA-DRB1, LRRK2, SWAP70, GPR183, PHACTR1, LAPTM5, ASPM, TNFRSF13C, SEL1L3, NCOR2, CCDC144A, STAP1, CYB561A3, FGD2, POU2F2, H1-4, UBE2J1, VPREB3, LY86, FCRL2, CORO1A, RRM2, PCNA, HMGA1, CKS2, KNL1, CREM, CTSH, CD79A, LCP1, HLA-DQA1, ALOX5AP
